Paper: PMC12015352
Gene lists read by software from the paper's tables and supplementary files (Rummagene). Names were converted to human gene symbols, whatever the organism studied; row order is not kept.

Column: 41523_2025_752_MOESM2_ESM.xlsx-Fig_4C-gene
Genes (9): CCNB1, PLK1, PLK4, CCND1, GAPDH, CCNB2, CDK1, B2M, TFRC
